Paper: PMC4448502
Gene lists read by software from the paper's tables and supplementary files (Rummagene). Names were converted to human gene symbols, whatever the organism studied; row order is not kept.

Column: srep10624.pdf-1-Gene_Symbol
Genes (30): ATF3 BIRC3 C11orf96 CD9 CREBRF CXCL2 CXCL8 EGR1 EGR2 FOS FOSB FXYD3 GADD45B GDF15 GEM HSD17B7 IL20 LGALS7B MAFF MAP2K6 NFASC NR4A1 NR4A3 PPP1R15A REC8 RND1 SLC27A2 SLC29A2 TM7SF2 TNF

Column: srep10624.pdf-2-Gene_Symbol
Genes (23): ACACB ATF3 BIRC3 C11orf96 CCL20 CXCL2 CXCL8 EGR1 EGR2 FDPS FOSB GEM GPX2 IL20 KLF2 NR4A1 PLA2G3 RASGEF1B SOCS3 SSBP2 TNF TNFAIP3 ZNF460

Column: srep10624-s1.pdf-6-Transcription_factor
Caption: Supporting Information
Genes (22): ARID3A CEBPA DEAF1 DGCR8 EEF1AKMT3 EVX1 FOXP4 GATA5 GCM1 HLX HOXA3 HOXA4 IVD MSX1 NFKB1 PHLDA2 RARB RELB SMAD2 SREBF1 SRF TBP
